Paper: PMC3795685
Gene lists read by software from the paper's tables and supplementary files (Rummagene). Names were converted to human gene symbols, whatever the organism studied; row order is not kept.

Column: pone.0078242.nxml--Unnamed_1
Caption: at 6 hpi, while cyclin H and CDK7 of the CAK were not detected (**Table 2**)  Novel complexes copurifying with ICP4 (spectral counts)XPBXPDp62p52p44MAT1CPSF1CPSF2CPSF3LCPSF4CPSF7FIP1L1BrahmaSMARCA4SMARCC2BAZ1B kinaseCHD3CHD4HDAC2RUVBL1RUVBL2ARP5
Genes (15): CHD3, CHD4, CPSF1, CPSF2, CPSF4, CPSF7, ERCC2, ERCC3, FIP1L1, HDAC2, INTS11, RUVBL1, RUVBL2, SMARCA4, SMARCC2
